Paper: PMC8277821
Source: Rummagene, which extracts columns of genes from supplementary tables. Genes are given as human symbols even where the study used another organism, and not in the table's order.

Column: 41419_2021_3991_MOESM1_ESM.docx-0-Antigens
Caption: Protein in exosomes or cells was obtained by using RIPA buffer (Sigma-Aldrich). SDS-polyacrylamide gel (**1**)  Supplemental tables
Genes (8): AKT1, CD63, CD81, ERBB2, FGFR1, GAPDH, HSPA5, LRIG1
